Gene lists read by software from the paper's tables and supplementary files (Rummagene). Names were converted to human gene symbols, whatever the organism studied; row order is not kept.

Genes (5): CSN3 LALBA PAEP CSN1S1 CSN2
Column: mmc2.xlsx-total_peptides-Gene_Names

Genes (5): LALBA PAEP CSN2 FOLR1 CSN1S1
Column: mmc3.xlsx-total_peptides-Gene_Names

Paper: PMC13679301
